Gene lists read by software from the paper's tables and supplementary files (Rummagene). Names were converted to human gene symbols, whatever the organism studied; row order is not kept.

Genes (23): RFC1 MRPS35 ERCC3 LIG3 XRCC5 TOP2A GTF2H2 RFC5 PRPF19 TP53 MRPS26 RECQL4 XRCC6 UPF1 ERCC6 RFC3 GTF2H4 MSH6 GTF2H3 GTF2H1 IGHMBP2 ERCC2 DTX3L
Column: main.nxml-Table_1-Proteins

Genes (1335): TMED9 HK1 TMEM245 EEF1E1 TFRC HNRNPL EIF4A3 CLTC VCL ALDH1B1 RPL35 DIAPH1 RPL7 ERAP1 TCP1 MCM6 CCN1 MFF DERL1 ATP2B4 GNAI2 OGA WDR77 TMCO1 NOP56 RPS9 HP1BP3 RSPRY1 HNRNPH1 ASCC3 EXOSC8 FLII HLA-B SF3A3 ARPC1B CPT1A PSMD5 NUP155 TRIM28 SPOUT1 TPR KPNA4 PPP1R12A TPP1 PSAT1 ENDOD1 RPL4 LYN ANKRD28 DDX5 LGALS1 SCAF4 RAD50 PCBP3 DHX30 CFAP53 TWF1 SGPL1 CLUH ACAT1 TMF1 RUFY1 ACAD11 DERL2 DSG2 MYEF2 HNRNPK NCLN FARSA AP3M1 TXLNA MDH2 POLRMT PES1 FAF2 ERLIN1 MAT2A EIF3M COPB2 SNX6 MRPL11 CEBPZ TUBB2A RICTOR TUBB6 TECR TRA2B NDUFS2 RPS8 TFCP2 DDOST XRN2 FMR1 PRPSAP2 ACO2 TP53 ACSL3 TPI1 HDAC2 COL1A1 VKORC1L1 TMED10 NCAPH PSMA7 TMEM41A CACTIN UBE3C VPS35 SLC25A1 TXNDC5 MTOR EFR3A TARS1 MSH2 SNRNP200 GANAB RPL30 WDR1 RPLP2 SLC4A7 POLR1B MSH6 POLR2C RPS5 ADPRHL1 RPL8 ANXA7 PSMD1 EFCAB7 SLC7A5 PXMP2 PDCD11 PTPRF HNRNPA3 SUCLA2 DDX21 RACK1 MYO5C EIF3L GTF3C5 NAP1L1 MACF1 CHMP4B GALK1 GAR1 ACTL6A ZW10 STRAP PTGES3 CCDC86 APP PRKAA1 PPP6C PRKCI RPS13 EXOSC4 HDAC1 PFN1 RPL35A UBXN4 CD59 SRSF6 MMS19 RPL27 AP2M1 RANGAP1 RPL18 RPS11 ADRM1 GEMIN4 VARS1 HADHB LDHB FTH1 HNRNPA0 TUFM EIF2S2 NMNAT1 CCAR2 PCNA ARPC2 UBA2 MT-CO2 HACL2 NDUFA10 PHB1 MYO1E SVIL PSMB6 MAGT1 HSPD1 RANBP1 DNAJA1 ATP5F1B NPEPPS CLIC1 CLINT1 ARHGDIA RTN4 CDK5 MRPL38 PFKM COMT NUCLEOLIN CSNK2B EDC4 NUSAP1 HSPA8 ANP32E PPP1CC GTF2I MRM3 ATP2B1 PA2G4 PAK1IP1 ERP29 RTCB RPS19 BAG6 PYCR1 ATP5F1C SLC35F6 ENO1 YIPF5 MYH11 ITGA3 SEC16A MYL9 NOP14 GNB1 TRAM1 SNRPD3 PIGT GPRC5A VDAC2 RPL23A PSMG1 YARS1 LARP4 NDUFS3 BASP1 HSPA5 DDX6 UPF1 TBC1D31 RRP12 COPG2 MOGS TOR1AIP1 LACTB FMNL2 HNRNPA2B1 POP1 DLD STT3A EIF2S1 NONO RDH11 EWSR1 GNB4 CCT6A INTS3 MEMO1 CCT2 AFG3L2 PDS5A DKC1 HSD17B12 GOLT1B YBX3 GCN1 YWHAH FXR1 ATL3 PSMD14 PRPF3 GTF3C4 RAB14 CTBP2 PFN2 ATP1B3 FARSB CNOT12 BAG2 GNB2 PIK3R4 SLC3A2 EIF3A ACLY PRNP CKB LDLR PGK1 APOBEC3C MGST1 GAS2L3 TSPYL1 WDR5 ADAM9 VPS4A NCKAP1 EIF3K SMARCAD1 LRRFIP1 RPL13A ABCB6 NPLOC4 ATP1A1 SURF4 IARS1 MYADM UTS2 KTN1 EIF2B5 DST KPNA2 SMC2 CALU ULBP3 PEX14 TERF2 SLC7A11 RPS2 ARF5 PSMB4 FNDC3B COPE MYH9 SPTLC1 GSTP1 CS TBL2 RPS27 EXOSC5 IGF2R RPS7 SIN3A FYCO1 TAGLN2 MYH14 TFAM SUCLG2 SRRM1 CDC27 MAP4 SACM1L COPA DNAJA2 PRKAR1A ZFR RPL34 MCM3 PHF6 PCBP1 H1-5 DNAJB4 LIMA1 SRSF1 PPP6R1 AHNAK2 IPO9 EPHA2 RPP40 ARHGEF2 YES1 VCP NME1 ELAVL1 SMARCA5 PAICS ALDOC TERF2IP PFKL PHB2 RPS10 PKM YBX1 RAB13 P3H1 METTL13 HSPA9 PRDX5 PIGK RFC4 ACTN4 SMC3 ANKFY1 MT-ATP6 FASTKD4 RPS14 CAPN1 FNBP4 ANTXR1 PRKACB CPM SPTBN2 RPL18A NAP1L4 ACTR2 MRPS23 CAP1 SERPINH1 MRPL22 LETM1 FLOT1 PTPN1 PSMA5 RNF213 UTP15 PSMD6 ICAM1 SYNE1 QPCTL PFKP PSMD7 ITGB1 TUBAL3 RFC2 PICALM NASP LRRFIP2 SART3 EIF4E DOCK7 CTTN ABCF1 ERGIC1 HADHA UBAP2L NBR1 MRPS25 BSG IGF2BP3 PRDX6 ESYT1 NPM1 HNRNPAB FBL AGK MTDH CYB5R3 CDC42BPB SRSF2 AKAP8L TIMM44 HNRNPR ATP5F1A DHX15 GPRASP3 EXOSC3 NSUN2 ALDH18A1 SOAT1 WDR37 UBP1 HSP90B1 HSP90AA1 HELLS ANXA6 TIMM50 CAPZA1 PDHB GTPBP4 TOP1 CUL1 RPL15 PSMD3 RRP7A PALM2AKAP2 THOC2 SLC39A7 RPS24 BCAP31 ACTBL2 VMP1 SRP14 DNAJB6 ATP5MG FKBP8 GNAI3 NUBP2 NTPCR AIMP2 EZR GTPBP10 ZC3H15 EMD OCIAD2 SRP68 CYC1 EIF3E CACNA2D2 MRPS21 HSPA4 PRPF8 GNG12 H1-0 ZNRD2 LIMCH1 STAT3 NOC2L SEC23A PAIP1 ARPC3 CKAP4 NT5E NOP58 MRPL3 SHMT2 LIG3 GRWD1 OPA1 GOT2 PPA1 ARL6IP5 CANX SLC44A1 MRPS35 SLC27A4 INPP5K HSD17B11 GOLGB1 RPL31 AP2A1 HCFC1 DDX1 HSPA4L MYH10 ME2 EEF2 PURA RPL29 SKIC8 MRPS27 PRDX1 FUS PSMB2 GGH CEP131 PSMA3 LRPPRC KDELR1 DHCR7 ELP1 PSMB3 SNTB2 GAPVD1 ILF3 PLEC NEU1 SART1 KIF23 EIF2B4 SHROOM3 RPN1 TRIM56 PRMT1 CAD PTPRB NHP2 U2AF2 NDUFB5 HYOU1 NAMPT ERAL1 RPS12 HNRNPM AHNAK ACADVL RPS3 GTF3C2 SRPK1 MRPS12 NUDT21 EXOSC10 KHDRBS1 MRPL47 ASNS DECR1 CYFIP1 TMEM109 CD55 DYNLT3 LUC7L2 PPP2R5D EXOSC9 USP10 PRPS2 PSMA4 TNPO3 MRPS11 MPDU1 SPTAN1 AURKB UBA1 CAVIN1 ATP6V0A1 G6PD RAN EHD4 GLS FASN HERC2 SLC39A14 PRPF4 SDCBP XRCC6 EPDR1 LYAR DARS1 PACSIN3 UQCR10 SFN PSMD4 MRPL48 CTPS1 RBM42 OR2I1 NCSTN MIB1 RUVBL2 CCDC88A CCT4 RPS17 DCTN2 MSI2 GNAS CLPX DNM1L LBR CDC37 UGCG CAPRIN1 EIF3I TPM3 HDLBP RBBP4 CNP TOP2A IQGAP3 PTDSS1 NEMF RPL22 HNRNPD SLC38A2 LARS1 NSF DPM1 SLC25A13 AP1G1 NAT10 MRPS31 XPO7 MTREX SPAG5 HSPE1 RPS23 ZCCHC8 FRYL SRP9 MYL6 CREBBP MRPL13 ATAD3A DDX18 NOB1 UTRN RPN2 TAF15 MELTF PDIA3 NQO1 ATP5MF PSMD13 H4C1 AIMP1 DNAJB11 RPS29 ACTR3 DHCR24 PSMC2 COL18A1 MDH1 SLC35B2 ALDOA DEK TSR1 THRAP3 QSOX2 MTHFD1 PURB PSMC3 DBN1 DRG1 MBOAT7 ECHS1 FLNA TMEM33 SERBP1 MTHFD2 ZC3HAV1 NNMT DNAJB12 TUBB4A CLTCL1 STAT1 RPL26 EIF3D TSLIG3A PABPC4 NDUFS8 AKAP13 HLA-A POLR2E NT5DC2 RPS3A ACADM PTCD3 RBM28 XPOT EPB41L2 SQOR EEF1B2 MRPS18B DDX54 IPO7 ABHD14B RRBP1 NIPSNAP1 DNASE1L1 GSR RUVBL1 BZW2 DHX36 GPI RPL14 FLOT2 SDAD1 DPYSL3 TRAP1 EEF1D HSD17B10 SF3B6 RRP1B USP5 RPL22L1 RECQL TXNRD1 EXOSC2 JUP USP9X TFPI APEX1 DDX24 CCT7 COL1A2 DDX50 UBR4 DCTN1 TBK1 STRN3 DNAJC16 UGDH LRRC59 PRKCSH PNPLA6 HACD3 ERLIN2 PPP6R3 MPRIP MRPS22 FXR2 TUSC3 ADK RPTOR WDR11 VAT1 VDAC1 SNRPD2 PRPF31 SLC25A11 MRPS17 RPS6 NDUFA9 TRMT2A RBM14 TMOD2 AHSA1 CCT5 AP1M1 OTUB1 TPM1 PRDX3 TRIM23 GEMIN5 PSMC1 NCAPG SLC25A3 PSMB1 TWF2 MAGED2 HAX1 SFXN1 SCFD1 RPL36AL FASTKD5 NFIC RPL36A RAE1 ACTB HDHD5 L2HGDH EXOSC7 PTBP1 CLPTM1L SF3B2 NIP7 SARS2 ATP5PO PSMA6 EMC1 LRCH1 USP14 CTR9 C1QBP ARL1 RPL10A CSDE1 IMPDH2 SYNCRIP IPO5 U2AF1 DDX41 AHCY NKRF SMPDL3B MUC16 RPS20 HSP90AB1 RPL28 MYBBP1A SLC2A1 ACTG1 PSMC6 LDHA SSB ITPR3 MRPS34 EIF5B KRI1 TARS2 EPRS1 SLC16A1 TP53BP1 SSR4 ATP2A2 ALYREF PPP6R2 RPL37A RPL7A PRKDC MRPL21 TMX1 COPB1 EBP GLIPR2 SSBP1 PSMA1 PYCR2 PRORP RPS25 SRP19 CFL1 EEF1G TBCD TGM2 TSN CISD2 ILF2 DDX55 FAM184B NCAPD3 RPL21 TPM4 MCM4 KPNB1 SPECC1L ACACA TMOD3 CHD4 CHCHD3 SORD FLNC RCC2 TUBGCP3 POLD1 ARL6IP4 FH MRPS5 HNRNPC PCM1 SEC62 SLC16A3 RPSA DNAJB1 DYNC1LI2 YWHAE TMEM97 IDH3B CSE1L SDF4 RPS15 EIF3H MRTO4 TMX3 UBTF CDKN2A EXOSC6 CACNA2D1 RARS1 NUMA1 HSPB1 PARP1 TUBB HLTF BTAF1 MRPS2 ARPC1A PHF5A PPM1G GART NEURL4 CEMIP2 CDC42 IDH3G TMPO MRPS9 RAI14 DRAP1 PSMB5 GPATCH4 TARDBP YTHDC2 TRAF2 GPD2 PCID2 PSIP1 RER1 USP7 PRPF19 SMCHD1 PRPF6 LASP1 NCBP1 LARP1 SRSF5 ADD1 ATP6V1E1 MICAL3 XRCC5 SEC61A1 TUBB8 GTF2H4 DIMT1 TTN MYL6B PSMC5 RRAS2 FAU DCAKD SF3B1 HERC4 GNL3L MRPL44 TRIM21 CIAO1 COPG1 PSMD11 NEXN APMAP PPP2R2A SACK1H TNPO1 RPL6 TMOD1 PDS5B RPLP1 FAM120A NUP93 KDM1A GAPDH ZMYM3 DDX56 SUCLG1 SLIRP ZFP91 PGD SCAMP3 SSRP1 MYO1B UNC45A NFS1 SF3B4 RPL36 CORO1C PRMT5 DYNC1LI1 SRSF3 MOV10 TRMT10C PREB BAZ1A H1-10 JAK1 DCTN4 EIF3B CSRP1 OXSR1 ASPH AP2S1 FADS1 TUBA1C FADS2 AARS1 XPO1 SPTBN1 KIFC1 MAD2L1 RPL11 DDX28 GNAO1 MATR3 POLR1C HS2ST1 LAS1L DAP3 STAU1 AP2B1 DCAF1 ACAP1 RBM7 FHL1 PHGDH ATP5PB CERS2 RPS15A RPL38 SPTLC2 TUBA1B P4HA1 ESYT2 RAD23B ERBIN TUBB4B FLNB NOL6 LEMD2 STIP1 NUDC RPL23 UGGT1 EXOSC1 PRDX4 FKBP5 PRPF40A GNL3 HMMR CYFIP2 DNMT1 SCD IARS2 UBR5 PGAM5 EFHD2 CNTN1 SREBF2 CCDC137 CSNK2A2 SNRPA1 HYCC1 CTBP1 ARCN1 RPL17 CYCS KHSRP RPL13 UQCRC2 PXN NDUFS1 MCM7 AIFM1 CAV1 DDB1 FAM91A1 P4HB TALDO1 LANCL1 CTNND1 G3BP1 PCK2 PYGL ABCF2 PSMA2 CNBP AP3B1 SDHA TBC1D15 POLR2H YWHAG STT3B RPL24 SLC25A5 SEC22B RO60 PRSS3 MRPS7 MRPL37 PPIA HNRNPLL SEC23IP DHX9 RAB10 HUWE1 PDCD6IP YWHAZ RPS18 CAPZA2 PI4KA MCCC2 GPC1 DLST GTF3C1 PWP1 LSG1 EBNA1BP2 VCPIP1 RCN1 TLN1 GNA11 MAN1B1 ARPC5 DYNLL1 CPD PDIA4 SEC11A RTN3 NIPSNAP2 RBBP7 SIGMAR1 ALG1 SMC4 RAB7A KPNA3 RFC5 HAT1 TUBA4A RPL32 NARS1 PBXIP1 RFC3 KRT18 PYCR3 NIBAN1 HM13 ARF6 GALNT2 COLGALT1 DDX52 HSD17B4 SRSF7 DDX39B EIF3G AARS2 RPS28 BTF3 NACA VAPA THEM6 NOP2 VIM HNRNPH2 LRCH3 PSMC4 GTF3C3 RCN2 POLR2A ARPC5L DDX17 PRKRA XPO5 SND1 RARS2 SLC1A5 MTCL1 ARPC4 SF3B3 MYO1D RPL27A NFXL1 HNRNPF POTEJ S100A10 RPL9 DYNC1H1 TM9SF3 RPL12 MYOF RPL5 PPL TKT MTA2 HIC2 CALR CAND1 GCLM WDR6 GPAA1 APRT KARS1 SEC24C EEF1A2 ETFA PSMD12 CDK1 GSN AP2A2 TUBB2B MRPL4 RFC1 MBNL1 MKI67 RPL3 UCHL1 MCM5 KIF2A RNPS1 IK CDC5L CDC73 DNAJC9 ITPRID2 SUB1 ATP6AP1 CCT3 TRMT1L RPS16 LMNA CNOT1 MVP OAT EIF6 STOML2 MTPAP HEXIM1 TRIM25 PRPS1 IQGAP1 LONP1 TFG DNAJC7 ZNF207 DNAJA3 IST1 PRKACA TXN PDIA6 SF3A1 YWHAQ BRIX1 EFTUD2 PPP1CA GLG1 YWHAB SFPQ PSMD2 ATP6V0D1 ACTN1 RSL1D1 GFPT1 LMAN1 AP3D1 DYNC1I2 POLR2B CAPZB NCAPD2 SNX9 TOP2B IPO4 MYO5A TRIP13 DNAJC13 RPP30 MCM2 EIF3F RACGAP1 RTRAF RPL19 HNRNPUL1 FHOD1 OGDH ADAR SNU13 MSN VAPB RPS4Y1 NUP205 MYO6 EIF4G1 ARF4 ZNF24 HNRNPU DNAAF5 IGF2BP2 SAMHD1 ECH1 SRP72 MYO5B RPS4X ABCD3 CCT8 ANXA5 SF1 GNAI1 MYO18A HDGFL2 RPA1 POLD3 MYO1C PCBP2 RPL10 LPCAT1 SQSTM1 SMC1A TUBB3 GSDMD
Column: mmc4.xlsx-PNT1a-Unnamed_3

Genes (1790): PA2G4 SRM ALCAM SLC3A2 HAT1 NHERF1 RUFY1 LARP4 PRPS2 SMARCA4 DPM1 CAD SRP54 RPS19 PSMD14 HSPA9 ZFR MIA3 MYH9 SCD TRMT10C ASAH1 CYCS RPL29 HNRNPA0 TUBGCP3 MRPL23 FAHD1 MTCH2 DNAJC19 PDIA4 SMS ILK UBA5 PABPC4 PTRH1 PSMA7 NDUFA7 EBNA1BP2 RPS27 MRPL21 TSR1 ISG15 MOGS TSG101 GBA1 TUBB4A ILF2 SNTB2 PDK1 CUL5 POLDIP2 COPB1 SPC25 CAPN1 ALDOC PSMA3 RBM7 GRPEL1 POLD1 DRG1 AP1S1 RPL28 ATL3 DNPEP RAB13 PCNA NANS ARPC4 CORO1B NASP HAX1 MANF DNAJC1 DYNC1H1 SNRPD1 BIRC6 CISD1 PLAA AP3B1 RPL10 RTCB SLC7A5 MDH1 PTGES2 USO1 CDK5 NDUFB9 NIPSNAP1 MYO6 TOMM22 CMPK1 BABAM2 EEF1B2 PEBP1 SLC25A13 YBX1 CCT2 ABCF1 HSP90AB1 DERL1 DDX23 PPP5C MYH10 NQO1 MAD2L1 GPI OTUB1 NPLOC4 TUFM SYNCRIP PACSIN2 STRAP OGDH AAR2 ABCD3 TM9SF3 NUBP2 EMC1 VKORC1 CDK1 RHOT1 MRPL45 HNRNPA2B1 ERO1A SCO2 VBP1 YWHAZ DCPH1 COMMD2 RPL24 KARS1 ADPGK SURF4 MYL6 TBC1D15 SLC25A5 PPP2R1A TFG STAU2 U2AF1 UBE3C TUBA1C CDK4 XPOT TKFC NAT10 LARP4B RYR2 TTN NONO CDH1 OPA1 ANXA6 GANAB SDF4 RPL30 GCLM NCLN MKI67 FBXO22 OXCT1 HINT1 ARPC1A PRPF6 MAPK1 VPS29 RIF1 FANCI MRPL14 NPM1 GART ETFB COG1 CTPS2 SEC23B EFTUD2 RPS8 CCT5 DCTN2 EDC4 IARS1 EEA1 SSR3 ACTR3 MRPS30 MRPL18 TPR RERE APEH LSM14A RPL31 HSD17B10 PRDX2 MRPL43 UCK2 TRNT1 TAGLN2 NAA15 G3BP1 LSM14B UBR4 MMS19 RPL19 CTR9 ACOT13 ACAD9 CHD4 HDAC1 DLD DNAJC10 FAU RAB3D COLGALT1 PPP6R2 GLS DKC1 RPS25 BRAT1 ACTL6A EIF3L CMAS ARF5 RAB2A MGST3 RPL11 ATP5PB TXNDC5 WDR82 STT3A LARP1 ARFGAP3 NAPA MRPS7 SYT4 DTX3L BPHL CCT8 CUL4B THRAP3 PSMB6 SMC4 GBF1 FTH1 ELAVL1 ALDH6A1 NLE1 HNRNPR CLPX DARS2 POLR2I THNSL1 RPL18 PRPSAP1 TOP1 BLVRB ACADVL SSR4 TUBB8 SACM1L PIGT RBBP4 RAB3A GSR HNRNPUL1 CARS1 ITGB1 SEC62 NAPRT MRPL11 PDE12 BOP1 CLGN EEF1D ATP5MG HACL2 CALR PSMB3 ATPAF2 SUCLG1 PRKAR2A TRMT1L SLIRP FDXR PARK7 CNOT1 USP10 MCAT SF3B3 ACSM3 ANKRD28 RPL34 GLIS3 SORD RPL21 CSRP1 BCAP31 RPS11 ECPAS EMC3 ATP6V0D1 PAK1IP1 ERGIC1 RPAIN MRPL24 ME1 TM9SF4 AIFM1 RPS28 NDUFS3 NFIX CKMT1A RELA MIMS2 RPN1 PSMD8 FARSB STEAP2 RTCA ALDH2 PTPRF ADSL PGM2 CUL3 CERS2 PLPP6 MRPL28 MRPS12 DYNC1I2 CDIPT DDX49 IDH3A HADH NEK9 ADSS2 SRSF5 PRMT1 CLPTM1L TLN1 ASNS ARCN1 NDUFA12 CANX PSME3 WDHD1 ARIH2 MRPS11 ARF6 SERPINB6 CCT3 HMGB1 NIPSNAP3A SNX6 LACTB2 SLC25A1 ACY1 IDH1 ZNRD2 XPNPEP1 ARID1A XAB2 RPL3 GTF3C3 CCT7 PURA TCP1 TMX4 SNRNP40 POLR1C ANKFY1 PRKCD ACTN1 IBTK PRDX6 PHGDH UMPS MAP2K3 SNRPA1 WDR26 POLR3B NOL9 AHNAK L2HGDH MIPEP DUT VPS51 RPL17 SUCLA2 TMT1A EEF1G ATL2 OSGEPL1 TFRC CSTB SSB PUF60 POLR2B TMEM87A COPS3 PRMT3 NUP133 CYFIP2 BCAT2 RARS1 PTBP1 UBR5 ATP5F1A DDOST CLPP MRPL38 RPL32 RPL4 MON2 AP3S1 PHF5A PRDX4 TXNRD2 PRPF19 IFT25 PDCD4 HNRNPDL HSPA5 RFC4 MAP2K2 HDHD5 FOXRED1 UGDH H1-10 POLR3A SF3A3 WDR1 MRPL22 POLRMT AK4 RAB21 RFC1 MRPL9 KHSRP PPA2 GAA IQGAP2 PPP1CC LPP PSMD1 EIF3B TUBA4A LRRC47 FLNA EEF1E1 PHB1 WDR77 AK2 PLIN3 DCPS HNRNPAB MRPL41 PTCD3 UBE2M S100A8 ANXA11 FKBP4 TRIM21 PRORP NCAPG SSR1 CYC1 EIF3J UGGT1 DDX46 DIMT1 OSTC ALDH16A1 SCARB2 ELAC2 HNRNPUL2 RPL37A FRYL ACACA EXOC4 ACSL1 OSBP LYPLA1 FOLH1 AARS1 MRPS23 MRPL16 PLXNB2 YBX3 CCS FASTKD5 DNAJB11 PRDX5 HNRNPD AP2A1 RTN3 TBC1D9B RHBDD2 DHX29 PKM LNPEP PURB ACOX1 SNX18 PPP1CA KIF18A PSMD2 HUWE1 GTF2E2 FYCO1 KNTC1 GTF3C1 FH ATP5F1B MPI MPDU1 AHCY PFKP PRRC1 ERGIC2 EARS2 ISOC2 WARS1 ARL6IP5 MAPRE1 SFN EBP NMNAT1 RER1 DNAJA2 ACOT7 HPS6 ENAM SF3B1 FTO PAIP1 TBCD HSPA8 PSMA6 TRIM25 GSTO1 DDX50 PC MYO1C SEC11A TMEM33 FAR1 COX4I1 PHKB GALNT7 ABCB6 PSMC6 FBLL1 EIF5B MRE11 ERP29 GPD1L ME2 HDLBP WDR5 RACK1 XPO5 PPA1 PHB2 GSPT1 LARP7 RPP30 MEPCE MAP1S FAAH PRKACA IDH3G PPOX GTF3C5 TRUB1 ACSL3 MYH14 RPS6 GFPT1 YIPF6 GLO1 EIF2B4 NDUFS1 ACLY SEC23A PPP6R3 HADHB SEC61G HID1 NDUFB10 MLH1 APRT LRRFIP1 PRICKLE2 TMEM214 SOD1 B3GAT3 HSPA4L PRMT5 CCDC47 ADK HNRNPH2 ALDH3A2 SF3B2 RPL13 MRPL48 RDX RPL9 VCP GMPPB THOC3 RPS4Y1 PPIB FAM120A TMEM41A LYRM7 ACAT2 PDK3 RPS15A FNBP4 TUBB PTDSS1 IPO5 POLR2E RPS2 CNOT12 MYBBP1A H4C1 RPS7 NT5DC1 CLTCL1 DSP MEMO1 TXNDC17 EIF4A1 POP4 RFC3 CPT2 TMEM165 POLA1 RPL5 PEPD NUBPL EIF3G PRPF31 UBE2O CTBP1 KPNA2 HNRNPC ESYT2 TK1 UNC45A TARS2 RAB18 RPL18A MTOR HNRNPL MRPS31 LRRK1 YWHAG SACS CTNNB1 KPNA4 EIF2B1 DHCR24 AP1M1 CCDC88C SUN2 PRKDC VKORC1L1 CLIC4 DBT TBC1D1 EHD4 AARSD1 SQSTM1 HMOX2 PSMC1 NUP93 TRIP13 CHORDC1 STX5 RPL35 ACO1 PMPCB PDHA1 POLR2A GMPS EIF3D RPS21 FLNB P4HB CLUH RAB14 UBE3A RUVBL1 TMF1 ACAA1 STAT1 ASMTL CRYZ ARHGEF16 AKAP1 ATP6V1H EIF2B3 RIPOR1 ZNF317 PTPN23 MAOA HSPH1 NSUN2 SRP72 AAAS USP24 HSPA14 ATP2C1 CHCHD3 HDAC2 PIK3CB UBE4A AP1M2 CHID1 TRAF2 SPTLC1 MAOB CTNND1 FAF2 TPP1 RPL7A OSBPL8 GALNT3 NCAPH DDX5 PSMC3 NDUFA13 KIAA2013 GOLGB1 PITPNA IQGAP1 COPS7A GOLT1B DEGS1 RBM39 GRHPR RPL7 SCO1 CKAP5 ARL2 CMBL SH3RF3 HOOK1 SF3B4 GRWD1 SCAMP3 TUBB4B COASY PRDX3 PSMA5 USP5 EEF2 ATP1B1 TEK CLTC CFL1 ELP3 COXFA4 MRPL47 COQ8A PGM3 LCLAT1 FDFT1 MRPS22 ARPC2 NUP155 TSN AFG3L2 KPNA1 ELOVL7 PCYT2 SHROOM3 DNAJA3 EIF2S1 PDIA5 HNRNPH3 DHCR7 RNH1 PIGK MRPL15 DCTN1 XPO1 ANXA7 SRPK1 DCUN1D5 RFC5 BOLA2 MRPS9 TOMM40 KDELR1 TBPL1 MAT2B ALDH1B1 NUP205 YARS1 CCT6A CNOT7 PGK1 NUCLEOLIN FOCAD DUSP12 GCAT YWHAB GFUS GGCT ADRM1 GALNT2 SNRPB2 NCAPD2 LTA4H DSG1 COL1A2 STXBP2 NOLC1 GCDH CKAP4 SYNE1 NUP188 MAP7 MAT2A PABPN1 RNF40 COX5B SCYL2 IPO7 PDHX SNRNP200 PSMD13 MTPAP TOMM70 MCM2 NUDT21 DSTN LRPPRC SIGMAR1 ATP2A2 DDX1 HNRNPM OAT PPME1 APMAP NELFB TXNL1 NDUFS5 TCERG1 NDUFS7 PSAT1 WDR37 SUCLG2 SFXN1 SF1 ILF3 LSS IARS2 CPSF7 ERH HEXB RPS23 ABCF2 RPS5 ATIC HSPE1 PARP1 EXOSC4 ZNF207 DNAJB12 SUPT16H SSBP1 RCC1 LANCL1 RDH11 ABHD11 CDK7 RPS3 ASPH ACADM NUDT5 NDUFA10 SHMT2 POLD2 DMAC2L NPM3 RPL6 HLTF NDUFS2 LRRC59 RECQL HMGB2 MAP4 LUC7L2 NCSTN PSMA2 MTREX BUB3 API5 UBE2I GADD45GIP1 AP2B1 PRKRA GTF3C2 HNRNPU PSMD3 LRPAP1 RAB5C ANP32B ATP1A1 LDHA DDX39A TMCO1 ARF4 CAPZA1 CTNNA2 FKBP1A NMD3 SERBP1 SLC25A22 TRIM23 RAB10 UFSP2 MRPL44 ACOT9 SPTBN2 PSMC2 CBS PYGM GEMIN4 VDAC3 NIBAN2 DNMT1 NAP1L1 LMAN2 KRR1 TM9SF1 PAICS RPS17 MTMR6 NDUFA9 MCM5 FUBP1 CROCC MOV10 NME3 SNRPF EIF3M HSP90B1 PAFAH1B3 MCM3 BRI3BP NUDT19 MAGT1 RPS10 SND1 FAH GOLGA3 PSMD10 RPS15 SQOR BLVRA LRBA DCK DDB1 VAPB PPAT SRSF3 SEC63 SHMT1 GSTK1 RPS29 STUB1 MRPS2 SAMHD1 NT5DC2 PISD EIF4E PDLIM5 GCN1 DHX9 SDHA EIF4G1 ATP6V1D RANBP2 TIMM29 HSPD1 NTPCR CSNK2B MRPL40 SNW1 RANGAP1 IPO9 AP2A2 CARM1 CSTF3 SAE1 RPL38 ABHD10 HSDL2 RBM14 METTL13 EXOC3L4 PANK4 JUP ZC3HAV1 MSH6 DNAJA1 RCN1 GNB1 TTLL12 RAP1GDS1 TOE1 PRKCSH TXNRD1 MLEC SKP1 MAP1B FXR1 CCDC66 GTF2E1 NOP9 COPZ1 LSG1 PCBP1 MTHFD2 TMED7 SMC1A PFKL CDK9 DHRS7 VARS1 IMMT NEDD8 SPECC1 GMDS PARS2 NUP210 EPM2AIP1 GOT2 UAP1 SART3 S100A11 GLMN LIPA RRM1 DARS1 CCAR1 PRPSAP2 ITPK1 MRPS28 LAMP2 ACAT1 MT-ATP6 TMX2 APEX1 SCP2 AK1 DDAH1 FDPS ALG3 PCMTD1 IDH3B BLMH EWSR1 PAFAH1B2 SAMM50 SMYD3 RPL35A RRBP1 SLC25A12 ATAD3B IDH2 MRPS5 PPP6C NIT2 MRPS17 DBR1 PSMC4 RPS16 ZW10 VPS45 CUL2 GMPPA AGPS TXLNA NAP1L4 YME1L1 SDHB RTRAF MRPL39 ATP13A1 MATR3 RPS3A SLC25A11 SKIC2 SKIC8 MCM4 COPS8 CDC37 CLPB SEC16A ACTR1B TBCA GLUL PRUNE2 EEFSEC CBX3 LRRC40 TIPRL CYFIP1 NIP7 YIF1B TIMM44 CALU MTPN CSNK2A2 YWHAH C11orf98 IMPDH2 MRPL2 POLR1E HSP90AA1 MRPS35 GSK3B TEX10 SIL1 DHX15 FLII PSMD12 TNPO1 HK1 GPT2 TMA16 SSRP1 DIAPH1 ESD PDCD6IP RPS13 MRPL3 RPA1 PRKD1 COPE PSMD5 MRPL13 ATP6V1B2 MRPL32 ELOB SEC31A HYOU1 SMC2 TXN HNRNPH1 SMN1 ALDH1A1 FANCD2 LSM8 DYNC1LI1 PDS5A DFFA ANP32A FUS FASN TRAP1 ARL1 ENO1 KRT2 LONP1 ABCD1 ADH5 ERP44 DDX17 CAPZB NOP56 EIF3E MCM7 TMEM63A AIMP1 RPL27 UQCR10 AP1G1 PDIA6 ELP1 SRRT FBL RPS18 EEF1A2 PTK2B ALDH9A1 FECH PRPS1 RPL36A HCFC1 NME1 SEPHS1 THEM6 PEX11B DNM2 ATP5MF WASHC5 GTPBP4 RPS4X TYSND1 TMEM109 CKB EXOSC7 SFPQ SMARCD2 LMAN1 CHST3 RPL10A TOP2B AACS SPTAN1 CHAF1B LAS1L KIAA0586 UQCRC2 CNP SMARCE1 REPIN1 STIP1 GNPNAT1 BTF3 LPCAT1 PCMT1 AHNAK2 AP3D1 ATAD3A CC2D1A CHPT1 TMX1 PGD GAPVD1 DNAJC13 PTRH2 PDCD6 CTSD MCM6 CSE1L LYPLAL1 PLPP1 HSD17B4 RPS20 EIF3A U2AF2 PKP3 PAPSS1 RPS12 MRPS27 SEC22B CS CCDC124 ACBD3 LARS1 DAP3 ARHGAP1 ESYT1 SUB1 RPS14 ATP6V1A RPL15 CCDC51 G6PD NFIC ILKAP DPP7 EPHX1 SFXN2 RNPEP RPL23A CUL1 CISD2 TSLIG3B PWP1 RBBP7 GGH COPS4 SNRPD2 PRRC2C PNPT1 THOC2 LBR CD9 TMED9 CHERP SLC25A6 UBAP2L VDAC1 SCYL1 BZW1 DHX36 AHSA1 TARS1 CAPRIN1 NDUFB6 GSS MRPL49 PYCR2 TRA2B EIF2B2 SNX2 KIF5B LINGO3 NADK2 NARS2 NPEPPS BTAF1 NOP58 EIF6 PCBP2 PYGB FKBP5 PMPCA RPSA ZC3H15 SRP14 CPNE1 NCAM2 ETFA SLC25A3 DOCK7 RPF2 DNAJB1 ARFGEF3 HDGF RUVBL2 OLA1 CSDE1 VAMP7 EMD ANK3 PSMA1 AKR1A1 MTG1 IPO11 ABHD14B MRPS25 WDR11 PSMA4 TST ACADSB PXMP2 ENDOD1 MRPS18B NUMA1 UBA2 ARL3 HSPA4 TJP1 KRT18 CCAR2 TBC1D5 QRICH1 RPS27L SLC30A7 FXR2 TWF1 PSPH PSMG1 MSTO1 HM13 STAT3 GAPDH MRPS26 ATXN10 FEN1 CIAO1 NAMPT NDUFA6 MRPL20 LDHB EIF5 TMEM97 YWHAE NUDC HARS1 KTN1 MYDGF NSDHL RAB7A IVD ENOPH1 PSMB5 DDX21 KIFBP ACO2 PBK LARS2 MOCS2 CCDC6 RO60 MRPL4 ACTN4 EIF3I NIPSNAP2 CIRBP EIF3H TRIM28 CAT RPS9 TLN2 PDIA3 UTS2 MTHFD1 ARFGEF1 PON2 EPB41L5 VCL FKBP3 NME2 DDX24 ABCE1 AQR BSG ATPAF1 MPST DCXR P4HA1 PSMB1 MRPL37 HSD17B12 HNRNPA3 C1QBP EZR CPT1A GYS1 KATNAL2 FKBP8 ANXA5 SCFD1 SEC24C CLIC1 RPA3 DDX41 UTRN EXTL2 FASTKD2 MRPL46 ACTR2 RPN2 ANXA4 SNRPD3 G3BP2 DNAJC9 SRP68 RBM4 MTHFD1L GSTM3 PGAM5 BLM ATP5F1C THUMPD3 VDAC2 SLC39A14 ACTR1A PCK2 HK2 NAXE ERCC6L GDI2 GDI1 YTHDC2 RAB3GAP2 ATP1B3 HEBP2 COPS6 AP1B1 SEC24A UPF1 EIF3K DCAF7 CAND1 PDXDC1 CDO1 OXSR1 BRIX1 FASTKD4 GFM1 ABCC1 USP14 MAGED2 STAU1 POP1 PCBP3 MGST2 DNAJC7 PRKACB PFAS NDUFB4 ALDH18A1 VPS35 CNBP HNRNPK TRMT112 ECH1 GALK1 MTA2 PSMD6 EIF4H FADS2 MT-CO2 PTPA SLC35B2 TSLIG1 RPL12 MRPL58 DNM1L IPO4 PLS3 TARDBP SFXN3 ECI2 XRN2 GLRX3 ARIH1 BKGD CTTN HACD3 CACYBP TNPO3 USP7 THOP1 PYGL DIPK2A TECR NSF NDUFA8 LETMD1 NDUFV1 SEC13 ACAP2 RPL22L1 ALDOA MCMBP TES PSMD7 PSMB2 EIF4B PYCR1 PSMD4 DLAT RRAGC MGST1 NDUFS8 PPP1CB AGTRAP COPG2 COPS2 STRN3 SRPRB EIF3F GTF2I HEXIM1 PNPO RPLP1 TBL2 RPL36 NCBP1 TMED10 PPIA INTS3 CPOX TNPO2 LPCAT3 TSLIG3A AP2M1 SYPL1 NACA BDH1 SLC25A10 GOT1 DDX42 RFC2 COPG1 EXOC2 AIP RRP12 EPRS1 ABCF3 HIBCH COPS5 MTDH VPS26A COPB2 LETM1 ARHGDIA GNPDA1 TPD52 MIF DDX6 SELENBP1 SDAD1 SFXN4 CCT4 MACROD1 MRPL1 H1-5 CYRIB DHX30 TIMMDC1 PSMC5 STK39 PRSS3 TPP2 PDHB PRPF8 IMPA1 STT3B CERS6 RAD50 AIMP2 MTAP XRCC5 RPL23 CHLSN RAN MRPS14 YWHAQ HADHA UQCRC1 TALDO1 TUBB2A STIM1 PTGES3 RPS24 RCN2 PPP2R2A SLC1A5 MRPS16 TPI1 MRPS34 ATG3 ALG1 UCHL5 HIBADH UBA1 DUSP23 YIPF4 DHODH HMGB3 GPD2 DAXX DNAAF5 POLR2H ALYREF CYB5R3 PSMD11 KPNB1 CTNNA1 PLOD1 MDH2 FARSA PRKAR1A MBOAT7 RCC2 PTPN11 NCKAP1 DPP3 EIF2B5 OGA CIAO3 PSMG2 SBDS TKT ATP5MK PGAM1 XPO7 CAPZA2 ECHS1 PFKM TUBGCP2 LAP3 COMT ATP5PD UBE2K NOP2 GPS1 SNRNP70 EIF4A3 HARS2 PSMB7 ETF1 EIF2AK2 RPL13A SMC3 RANBP1 TUBA1B OCIAD2 MRPS10 RPL27A IGF2R DTYMK SURF6 NARS1 SRP9 PRDX1 CAP1 CREG1 MMAB PDAP1 PPP1R10 PPT1 PRPF4 PITRM1 EIF2A BYSL ZNF622 PYCR3 DAZAP1 SLC25A4 BCCIP TIAL1 SGPL1 HSPB1 MRPS15 NOB1 COL1A1 DPP4 CUL4A PDS5B IGLL5 SEC23IP EIF4G2 CPNE3 RPL14 SMCHD1 LUC7L3 CTPS1 TMPO UBE2L3 SRSF1 IDI1 SRSF11 CBR1 XRCC6 AGK PAM16 PFN1 BZW2 LYAR PNP TBCB TIMM50 POLR1B ECI1 AP2S1 STOML2 CPSF1 DCTN4 CDK5RAP3 NUF2 EIF2S2 RPL8 SIN3A AR METAP1 EXOSC10 TFB2M PEF1 CTBP2 PSMB4 COPA NCDN SF3A1 PES1 CD276 CNDP2 RABGGTA NFS1 MRPL19 PPM1F JAGN1 DLST TRMT1 SMARCC2 GNL3 UBTF DDX39B DSG2 UFL1 ATP5PO HNRNPF SPTLC2 SBNO1 GET3 EPS15
Column: mmc4.xlsx-LNCaP-Unnamed_3

Paper: PMC9931527 (part 1 of 2)
